Gene lists read by software from the paper's tables and supplementary files (Rummagene). Names were converted to human gene symbols, whatever the organism studied; row order is not kept.

Genes (69): ADH5, ALPI, ANXA8, ARPC1B, ASS1, AXL, BZW1, CAVIN3, CBX3, CCDC86, COLGALT1, CTH, CYCS, DDX5, DNAH5, EIF2B2, ERGIC1, FDPS, FHL2, FPGS, GPHN, GPX1, HGH1, HMGN2, HSBP1, HSF5, HUWE1, IDH1, IDI1, IL18, ISG15, LTA4H, LXN, MACF1, MARCKS, MAT2B, MAZ, MKI67, MVP, NDEL1, NES, NT5C2, NUP98, PGD, PHGDH, PLS1, PODXL, PPP6R3, PSAP, PSMB6, PYGL, RBM3, RTN3, S100A10, S100P, SDHA, SELENBP1, SERPINB1, SF3B4, SLC3A2, SLC7A5, SLIT2, SMC4, SUN2, SWAP70, SYTL4, WBP11, WDR44, ZNF579
Column: raon-2014-issue2-0142_supp1.pdf-0-Unnamed_0
Caption: 155 deregulated proteins were quantified in 2 Gy carbon and 2 Gy X-rays, respectively (**Supplementary File 1**)

Genes (85): ACAT2, ACOT2, ADI1, ALDH3A1, ARHGDIA, ATG3, ATXN10, B2M, BAZ1A, CAMK2D, CAPN7, CDK2, CNN2, CSRP1, CTSA, CTSD, DAD1, DBN1, DDB2, DDX21, DDX5, DHCR24, DHX36, EBP, ECT2, EEF1A2, EIF2B2, FAU, FHL2, FHL3, G6PD, GNS, GPNMB, GPX1, H2AZ2, HMGA1, HSBP1, HSPA5, HUWE1, ISG15, KCMF1, KPNA2, LDHA, MAGED2, MCM3, MCM7, MRPS22, MT-CO1, NCSTN, NQO2, NUCB1, PBK, PDCD4, PDIA3, PDLIM5, PEA15, PPP6R3, PREPL, RAE1, RBBP4, RBM3, RPL26, RPL3, S100A11, S100A7, S100P, SELENBP1, SLC1A5, SSBP1, STMN1, SULT1A3, SUPT16H, SWAP70, TFRC, TOP2A, TPM3, TPM4, TPT1, TRIM28, TUBB3, TXNDC5, TXNRD1, UBXN7, ZC3HAV1, ZYX
Column: raon-2014-issue2-0142_supp2.pdf-0-Unnamed_0; raon-2014-issue2-0142_supp2.pdf-0-Unnamed_26
Caption: by searching database using PANTHER system. The analysis revealed some radiation-induced biological processes (see **Supplementary File 2**)

Paper: PMC4078033
